Paper: PMC5505569
Source: Rummagene, which extracts columns of genes from supplementary tables. Genes are given as human symbols even where the study used another organism, and not in the table's order.

Column: v1.xml-Table_1-Genes_involved_in_ECM_turn_over
Genes (11): CCN2 MMP1 MMP12 MMP13 MMP14 MMP2 MMP7 MMP9 TIMP1 TIMP2 TIMP3
